Paper: PMC12542295
Source: Rummagene, which extracts columns of genes from supplementary tables. Genes are given as human symbols even where the study used another organism, and not in the table's order.

Column: 12957_2025_4049_MOESM3_ESM.xlsx-Somatic_mutations-Gene
Genes (140): PMS2, NEFH, NOTCH2, LRP1B, WRN, CXCR4, RICTOR, FGF3, ESCO2, BRCA1, BRCA2, GNAS, BRIP1, CCND1, ERG, U2AF1, CDKN1A, NBN, DYNC2H1, RAD51C, SMARCA4, WNK4, HLA-DQA1, MLH3, FOXL2, FOXA1, PIK3CA, MED12, MSH6, ETV1, RAD50, SLX4, FH, CDKN1B, BCL11A, NDUFAF6, ERCC2, GSTP1, TCF7L2, KRAS, KMT2A, FAT1, MYC, RAD54B, PALLD, SETBP1, SMAD4, ATM, BCR, ANKRD11, FANCA, EGFR, MYH11, SETD1A, KDM6A, FAT4, SPOP, CRNKL1, RET, ARID1A, FANCF, IDH1, RUNX1, BARD1, ERCC1, PALB2, NT5C2, ATRX, NF2, MYH9, DNMT3B, HSPG2, FANCB, SPTA1, NF1, PIGK, LRP6, MEN1, CDK12, MAF, PTEN, BTK, GPC3, CTNNB1, FANCC, NRG1, KMT2C, RB1, FOXP1, SETD5, POLE, DICER1, PIK3CD, LOX, TERT, RECQL4, CACNA1E, TMPRSS2, FANCL, NTRK1, ZFHX3, ARID1B, KMT2D, AXIN2, FANCE, KAT6A, GATA6, PTCH1, E2F3, XPC, CYP2B6, PDE11A, AXIN1, DDR2, PIK3CB, PIK3CG, ALK, PCM1, RIPK1, ABCB1, NIPBL, FANCM, AKT1, NUTM1, ZRSR2, PLK2, E2F7, POLB, RBM10, RSPO2, EP300, NCOR1, AR, APC, TP53, NOTCH1, ERCC6, MTHFR, FBXW7, BMPR1A
